Paper: PMC12179276
Source: Rummagene, which extracts columns of genes from supplementary tables. Genes are given as human symbols even where the study used another organism, and not in the table's order.

Column: 41398_2025_3418_MOESM2_ESM.xlsx-ST7eQTL-Unnamed_3; 41398_2025_3418_MOESM2_ESM.xlsx-ST7eQTL-Unnamed_10
Genes (16): AGPAT3, SIK1, PKNOX1, RRP1B, GGH, PDXK, PFKL, C3orf52, HSF2BP, CSTB, PTTG1IP, UBE2G2, ZBED2, NECTIN3, CD96, TRAPPC10

Column: 41398_2025_3418_MOESM2_ESM.xlsx-ST9ChromInt-Unnamed_9
Genes (35): GGH, CA8, UNC13C, RSL24D1, NECTIN3, KRTAP10-1, OTOR, ADAM17, SIK1, ASPH, BTLA, AGPAT3, PKNOX1, TRPM2, PLCXD2, U2AF1, MORC1, IAH1, MYO5C, KIF16B, ZBED2, MAT2B, CSTB, DNAAF4, CBS, NKAIN3, PDXK, GRHL1, TTPA, YWHAQ, TMPRSS7, TRAPPC10, ONECUT1, PRTG, FLRT3

Column: 41398_2025_3418_MOESM2_ESM.xlsx-ST10Drg-Unnamed_3; 41398_2025_3418_MOESM2_ESM.xlsx-ST10Drg-Unnamed_5
Genes (6): MACROD2, PDXK, NKAIN3, CD96, RRP1B, HSF2BP
